Paper: PMC9513677
Gene lists read by software from the paper's tables and supplementary files (Rummagene). Names were converted to human gene symbols, whatever the organism studied; row order is not kept.

Column: MSB-18-e11186-s007.xlsx-The_Peroxi-ome_inventory-Human_homologs
Caption: most complete inventory of the peroxi‐ome to date, containing 115 proteins in total (Dataset **EV1**)  Dataset EV1  Click here for additional data file
Genes (43): ACAA1 ACOT8 ACSF3 ADAT3 CAT CENPA CS CTH CTU1 DNM1L ECI2 FIS1 GPD1 GSR HACL1 HSD17B4 IDE IDH1 KMO MDH2 OVCA2 PDCD6IP PDXK PEX1 PEX10 PEX12 PEX13 PEX14 PEX2 PEX3 PEX5L PEX6 PEX7 PPOX SLC25A17 TANGO2 TBC1D20 TSR3 TTK UBE2F USP7 WDR26 WDR75
